Source: Rummagene, which extracts columns of genes from supplementary tables. Genes are given as human symbols even where the study used another organism, and not in the table's order.

Genes (7): TENT4B, TUT7, TUT1, PAPOLG, TENT2, MTPAP, TUT4
Column: pone.0069630.s003.xlsx-NS_counts-all_miR-Enzyme
Caption: **Table S1**  Table of NanoString normalized miRNA counts and filtered miRNAs used in the analyses.(XLSX)  Click here for additional data file

Genes (8): TUT4, TUT1, TUT7, PAPOLG, TENT2, TENT4B, TRNT1, MTPAP
Column: pone.0069630.s003.xlsx-NS_counts-filtered_miR-Sample; pone.0069630.s003.xlsx-Counts_and_Additions-Enzyme
Caption: **Table S1**  Table of NanoString normalized miRNA counts and filtered miRNAs used in the analyses.(XLSX)  Click here for additional data file

Paper: PMC3715485
